Paper: PMC12311542
Source: Rummagene, which extracts columns of genes from supplementary tables. Genes are given as human symbols even where the study used another organism, and not in the table's order.

Column: mmc1.docx-0-Nearby_gene
Genes (17): NOL4L H2AC8 EGLN2 CHRNB2 SPATA2L SOX6 SLC25A20 RNF111 AMBRA1 HYKK CHRNA4 DRD2 DBH ZBTB7A CHRNB3 CYP2A6 PLCL2
